Gene lists read by software from the paper's tables and supplementary files (Rummagene). Names were converted to human gene symbols, whatever the organism studied; row order is not kept.

Genes (10): AKT1, BCL2, EGFR, ESR1, HIF1A, IL1B, MMP9, PPARG, SRC, STAT3
Column: jir-17-7893.nxml-Table_2-Target

Paper: PMC11531273
